Gene lists read by software from the paper's tables and supplementary files (Rummagene). Names were converted to human gene symbols, whatever the organism studied; row order is not kept.

Genes (22): ARID3A, B3GNT3, BMAL1, C1QTNF5, DCN, ELAVL1, FBXW7, FOSL1, GOT1, GPX4, HMGB1, IL15, KRAS, MUC1, OSGIN1, PNO1, PRMT6, RBCK1, SIRT4, SLC7A11, SQSTM1, TMOD3
Column: ijms-25-13334.nxml-Table_1-Gene_Regulators

Paper: PMC11727763
